Paper: PMC3516565
Gene lists read by software from the paper's tables and supplementary files (Rummagene). Names were converted to human gene symbols, whatever the organism studied; row order is not kept.

Column: pgen.1003110.s043.pdf-0-Gene_within_10kb
Caption: highest PBS values are found in genes with a well-established role in pathogen response (**Tables S23**)  List of the 20 SNPs with the largest Amhara PBS (versus Maasai and Luya).(PDF)  Click here for additional data file
Genes (5): CACNA1B, RBMXL2, XK, KDM2A, TRPM3

Column: pgen.1003110.s039.pdf-0-PCTK3
Caption: S5, S6, S7, S8, S9, S10, S11, S12, S13, S14, S15, S16, S17, S18, **S19**  20 SNPs with lowest hemoglobin p-values within the total low altitude Ethiopian sample.(PDF)  Click here for additional data file
Genes (8): GRID1, ZBTB20, PSD3, TRPM3, TAF4, FHIT, SAAL1, GPT2

Column: pgen.1003110.s028.pdf-0-Genes_within_10kb
Caption: and Oromo as well as each ethnic group and each altitude separately (Figures S7, **S8**)  20 SNPs with lowest oxygen saturation association p-values within low altitude Amhara.(PDF)  Click here for additional data file
Genes (7): GPR158, PRMT1, RFK, PCSK6, GRAP2, GCNT1, SLC6A16

Column: pgen.1003110.s040.pdf-0-Genes_within_10kb
Caption: S6, S7, S8, S9, S10, S11, S12, S13, S14, S15, S16, S17, S18, S19, **S20**  20 SNPs with lowest oxygen saturation p-values within the total low altitude Ethiopian sample.(PDF)  Click here for additional data file
Genes (7): PRRX2, PBX1, PRP4K, SAMD12, SCML4, SLC6A16, ZNF391

Column: pgen.1003110.s049.pdf-0-Genes
Caption: no CpG site showed a methylation difference that reached significance after multiple test correction (**Table S29**)  40 CpG sites with highest high versus low methylation difference within Amhara. TSS denotes transcription start site.(PDF)  Click here for additional data file
Genes (37): PTPRO, SLC36A3, CCL28, LAP3, LZTS1, CCDC27, RASSF5, SLITRK5, HTR3A, SPINT1, KCNQ1, LNPEP, SESN1, PRC1, MED4, CDC25A, CCL15, GSTP1, ANKRD30A, STEAP2, PABPC4, ZNF318, KRT83, GTF3C6, ZEB2, TNPO1, IP6K2, CILP, HIPK4, FGFBP1, ACAD11, ZNF570, CUZD1, BEST4, ATP9B, HDDC3, NEK2

Column: pgen.1003110.s030.pdf-0-Genes_within_10kb
Caption: as well as each ethnic group and each altitude separately (Figures S7, S8, S9, **S10**)  20 SNPs with lowest oxygen saturation association p-values within Oromo.(PDF)  Click here for additional data file
Genes (7): SH3PXD2A, GNAO1, JADE2, XKR6, CTNNA2, NEURL1, OXR1

Column: pgen.1003110.s033.pdf-0-Genes_within_10kb
Caption: each ethnic group and each altitude separately (Figures S7, S8, S9, S10, S11, S12, **S13**)  20 SNPs with lowest hemoglobin p-values within low altitude Oromo.(PDF)  Click here for additional data file
Genes (7): RAMP1, KIF6, CAMTA1, VPS18, ERICH3, CDH23, TCF4

Column: pgen.1003110.s024.pdf-0-Genes_within_10kb
Caption: Amhara (Figures S7, S8, S9, S10, S11, S12, S13, S14, S15 and Tables S3, **S4**)  20 SNPs with lowest oxygen saturation association p-values within Amhara.(PDF)  Click here for additional data file
Genes (8): GALC, GOLPH3, CELF5, IL33, STK32B, FRAS1, PTER, MYO3B

Column: pgen.1003110.s032.pdf-0-MAN1A2
Caption: as each ethnic group and each altitude separately (Figures S7, S8, S9, S10, S11, **S12**)  20 SNPs with lowest oxygen saturation p-values within high altitude Oromo.(PDF)  Click here for additional data file
Genes (7): SH2D4B, OXR1, FLI1, RIN2, PRICKLE2, JADE2, ERCC5

Column: pgen.1003110.s032.pdf-0-FAM46C
Genes (8): SAR1B, PSMD6, KCNJ1, BPNT2, TBCA, LRFN2, SUCLG2, TSPAN14

Column: pgen.1003110.s047.pdf-0-CSRP1
Caption: SNPs in hypoxia genes, which may be of potential interest for follow up studies (**Table S27**)  20 SNPs with largest high altitude Amhara MR score.(PDF)  Click here for additional data file
Genes (6): CSMD1, KITLG, ADH7, DCAF4L1, ADH1B, ADH6

Column: pgen.1003110.s034.pdf-0-SLC44A5
Caption: ethnic group and each altitude separately (Figures S7, S8, S9, S10, S11, S12, S13, **S14**)  20 SNPs with lowest oxygen saturation p-values within low altitude Oromo.(PDF)  Click here for additional data file
Genes (8): SLC44A5, LIPG, PARP11, CSPG4, LUZP2, FANCC, CSGALNACT1, SOX5

Column: pgen.1003110.s031.pdf-0-Genes_within_10kb
Caption: well as each ethnic group and each altitude separately (Figures S7, S8, S9, S10, **S11**)  20 SNPs with lowest hemoglobin association p-values within high altitude Oromo.(PDF)  Click here for additional data file
Genes (8): MMRN1, POU6F2, RAPGEF5, CREB3L1, ZMIZ1, SCUBE1, USP36, CNTNAP2

Column: pgen.1003110.s037.pdf-0-Genes_within_10kb
Caption: S3, S4, S5, S6, S7, S8, S9, S10, S11, S12, S13, S14, S15, S16, **S17**  20 SNPs with lowest hemoglobin p-values within the total high altitude Ethiopian sample.(PDF)  Click here for additional data file
Genes (5): EYS, MYT1L, HSD11B1, POU6F2, PRKCA

Column: pgen.1003110.s027.pdf-0-Genes_within_10kb
Caption: Amhara and Oromo as well as each ethnic group and each altitude separately (Figures **S7**)  20 SNPs with lowest hemoglobin association p-values within low altitude Amhara.(PDF)  Click here for additional data file
Genes (8): PMFBP1, CTNNA3, FAM3B, RYR2, ATP5MC2, ITGA9, OSBPL10, ARHGAP15

Column: pgen.1003110.s044.pdf-0-Genes_within_10kb
Caption: are found in genes with a well-established role in pathogen response (Tables S23 and **S24**)  20 SNPs with largest high altitude Amhara PBS (versus low altitude Amhara and low altitude Oromo).(PDF)  Click here for additional data file
Genes (8): SLC37A1, WBP2NL, CUL3, DYRK3, HLA-DRA, GRIA1, FMNL2, EIF3H

Column: pgen.1003110.s038.pdf-0-Genes_within_10kb
Caption: S4, S5, S6, S7, S8, S9, S10, S11, S12, S13, S14, S15, S16, S17, **S18**  20 SNPs with lowest oxygen saturation p-values within the total high altitude Ethiopian sample.(PDF)  Click here for additional data file
Genes (7): SDK1, PIP5K1B, LRRC1, ZFR, EHD1, MYO1D, CIB2

Column: pgen.1003110.s029.pdf-0-Genes_within_10kb
Caption: Oromo as well as each ethnic group and each altitude separately (Figures S7, S8, **S9**)  20 SNPs with lowest hemoglobin association p-values within Oromo.(PDF)  Click here for additional data file
Genes (6): ZMIZ1, POU6F2, SLC35F5, GALR1, SMTNL2, MSI2

Column: pgen.1003110.s048.pdf-0-APOBEC3G
Caption: paired-like homeodomain 2 (PITX2) and olfactory receptor family 2 subfamily K member 2 (OR2K2) (**Table S28**)  40 CpG sites with highest high versus low methylation difference within Oromo. TSS denotes transcription start site.(PDF)  Click here for additional data file
Genes (35): RBP3, HSPB2, OR2K2, MT1G, HSPBAP1, GPT, KRT32, MRPL19, PDE4A, TLR6, IL9, SPSB4, DNASE1L2, CARNMT1, SCARF2, SYNGR1, KCTD12, AEBP1, HIVEP2, CCRL2, PDCD1, THAP10, PRSS8, FBRS, NRN1L, CCN6, TCN2, TP53I11, VPS26A, PITX2, S100A3, VKORC1L1, SUMO1, RALGPS1, MORN1

Column: pgen.1003110.s026.pdf-0-Genes_within_10kb
Caption: S7, S8, S9, S10, S11, S12, S13, S14, S15 and Tables S3, S4, S5, **S6**  20 SNPs with lowest oxygen saturation association p-values within high altitude Amhara.(PDF)  Click here for additional data file
Genes (6): CNTNAP5, FRAS1, BIRC6, GOLPH3, STK32B, GALC
